Paper: PMC5850911
Gene lists read by software from the paper's tables and supplementary files (Rummagene). Names were converted to human gene symbols, whatever the organism studied; row order is not kept.

Column: 12867_2018_103_MOESM1_ESM.docx-11-Candidate_reference
Caption: are included in this published article and its additional information file (see Additional file **1**)  Additional file 1. Additional tables
Genes (8): PGK1, GUSB, TBP, HMBS, PPIA, HPRT1, GAPDH, POLR2A

Column: 12867_2018_103_MOESM1_ESM.docx-11-Candidate_reference_1
Caption: are included in this published article and its additional information file (see Additional file **1**)  Additional file 1. Additional tables
Genes (7): HMBS, HPRT1, PPIA, TBP, GAPDH, GUSB, POLR2A
